Paper: PMC1769375
Gene lists read by software from the paper's tables and supplementary files (Rummagene). Names were converted to human gene symbols, whatever the organism studied; row order is not kept.

Column: 1471-2164-7-325.nxml--Gene
Caption: by RT-PCR, drawn primarily from the filtering method described above. Nine candidate genes (Table **1**)  Differentially spliced genes in colon cancer detected by the exon microarray and confirmed by PCRACTN1ATP2B4VCLCALD1SLC3A2COL6A3CTTNFN1TPM1GKMAST2LGR5ZAKFXYD6
Genes (14): LGR5, SLC3A2, FXYD6, MAST2, VCL, TPM1, ACTN1, MAP3K20, COL6A3, FN1, CTTN, GK, ATP2B4, CALD1

Column: 1471-2164-7-325-S5.xls-Sheet1-Table_A5_Analysis_of_densitometric_scan_data_from_PCR_validation_gels
Caption: Densitometric scans of the gel bands were used to quantitate the observed splice variants (**Additional file 5**)  Additional file 5Table_A5_PCR_densitometry. Analysis of densitometric scan data from PCR validation gels  Click here for file
Genes (13): VCL, TPM1, GK, CD44, FN1, COL6A3, CTTN, ACTN1, SLC3A2, LGR5, ATP2B4, CALD1, ITGB4

Column: 1471-2164-7-325-S4.xls-Sheet1-Table_A4_Summary_of_PCR_validation_for_splicing_candidates_and_reported_splicing_events_in_colon_cancer
Caption: distinctive between normal and cancerous tissues, and 16 showed no evidence of alternative splicing (**Additional file 4**)  Additional file 4Table_A4_PCR_primers. Primers and summary of PCR results for splicing candidates and previously reported splicing events in colon cancer. Forward and Reverse are the exon locations of the validation PCR primers. "Known Alternative Splicing Events" were determined from RefSeq, full length mRNAs and ESTs on the UCSC Genome Browser. "Result" indicates the interpretation of the PCR result ("NC", No change in alternative splicing between the two tissue types; "No", no alternative splicing observed; "GE", differences attributed to different levels of gene expression in the two tissue types). Abbreviations: Ex, exon; CE, cassette exon; MEE, mutually exclusive exon; Alt., alternative  Click here for file
Genes (47): MST1R, CALD1, MUC4, PFKP, TNS3, LRP8, TPM1, NACA, COL6A3, COL11A1, MAST2, PTK7, GBA1, NME1, NME2, STK25, FN1, BOD1, SLC3A2, CDH11, PLAU, PUF60, CD44, MAP3K20, ATP2B4, VEGFA, FGFR3, LGR5, GK, CASP4, TWF2, ITGB4, CEMIP, VCL, FIP1L1, CST2, BTNL3, RAD51, ACTN1, CTTN, ENOSF1, RAN, TNS1, PSD, RAC1, CABIN1, NCAM1

Column: 1471-2164-7-325-S1.xls-Sheet1-Unnamed_5
Caption: This yielded 134 significantly up-regulated and 26 down-regulated genes in the tumor samples (see **Additional file 1**)  Additional file 1Table_A1_differential_CORE_genes. Genes in the Core metaprobe set which are differentially regulated in colon cancer. The log fold change is shown for Normal relative to Tumor samples, which is negative for up-regulated genes. "Cancer" Indicates that the gene has been implicated in various cancers. Question marks indicate an unproven association. "CRC" indicates that the gene has been implicated specifically in colon or colorectal cancer. Gene annotations are according to the Affymetrix file HuEx-1_0-st-transcript-annot.csv (NCBI build 35, UCSC hg17). Abbreviations: Exc., extracellular; proc., processing; R & R, recombination and repair  Click here for file
Genes (144): STRA6, XRCC2, RRP1B, FGFRL1, MUSK, CES2, CTSK, GTPBP4, SST, VEGFA, POP1, LIN9, COL10A1, ITGB8, TXNL4B, HIF3A, SLC30A10, NLN, HILPDA, ADGRG1, MET, ZNF468, POLQ, TEX10, ABCE1, IFITM1, CHI3L1, SPIB, ETV4, CEMIP, INTS13, MMP7, INHBA, KIF2C, GPR15, PTK7, DLGAP5, XPO5, NIFK, TMIGD1, ERO1A, TDP1, LARGE2, AQP8, SF3B3, PSAT1, DNASE1L3, PLAU, SMOX, ZNF607, ITGBL1, PUS3, TASP1, CHEK1, LRRC15, PBK, GEMIN5, HSPB6, MRPS23, ASNS, PRPF40A, COL11A1, UTP4, STMN1, LRATD2, CDC123, CTHRC1, TMEM132A, RNFT2, KIAA1217, OR4D11, ADCY5, LRP8, HSP90AA1, EXOSC2, MNDA, MMS22L, WDR18, NUP155, OTOP2, FBXO5, CENPU, SHMT2, SSB, FMNL2, MELK, EDN3, ENC1, PSPH, PYY, MCTS1, TAF1D, CCND1, TBC1D16, IMPACT, TMEM37, SLC7A11, CDCA2, LAMC2, NHERF4, CCNB1, RFC5, PSD, RRP1, MCCC2, ATP2A3, MMP11, RNASEH2A, MOCOS, EPHB3, BIRC5, TBC1D2, PPM1G, ZNF7, TCF19, SINHCAF, JCHAIN, PATZ1, TYW1, ZG16, BMAL2, EZH2, TNFSF4, NEK2, RRM2, SOX4, SOX9, TRIP13, ITGA11, RFWD3, DDX10, PLK1, ARHGAP11A, DCLRE1A, PKIB, CPSF3, MRE11, RSL1D1, BEST4, SSRP1, CLDN1, RGS16, CEP55, NUDCD1
